Source: Rummagene, which extracts columns of genes from supplementary tables. Genes are given as human symbols even where the study used another organism, and not in the table's order.

Genes (13): CALCA CCL2 CCL5 IL10 IL13 IL17A IL2 IL3 IL4 IL5 IL6 IL9 TNF
Column: NRR-20-518.nxml-Additional_Table_4-Group

Paper: PMC11317932
